Paper: PMC13574805
Source: Rummagene, which extracts columns of genes from supplementary tables. Genes are given as human symbols even where the study used another organism, and not in the table's order.

Column: Table1.docx-0-Gene
Genes (70): ABCB4, ACTN1, AIRE, ARX, ATM, BRAF, BRCA1, C19orf12, CACNA1D, CAPN3, CDKL5, CLCN1, COL1A2, COL4A2, CUL7, CYP24A1, DDX3X, DNAJC30, DOK7, DYRK1A, ELN, EP300, FBN1, FGFR3, GNB1, HTT, KAT6A, KCNH2, KCNQ2, KMT2B, LMNA, MECP2, MED13L, MME, MNX1, MPV17, MSH2, MYBPC1, MYH7, NIPBL, NOTCH3, NR2F1, NSD1, OPA1, PHOX2B, PIK3CA, PIK3CD, PKD2, PKP2, PLG, PROP1, PRRT2, PTPN11, RP1L1, RUNX1, SCN5A, SGCA, SLC20A2, SLC2A1, SOD1, SOX5, SPAST, SUOX, TNNT2, TTN, USH2A, VHL, WFS1, YY1, ZFYVE26

Column: Table1.docx-1-Gene
Genes (29): ABCB4, CACNA1C, CFAP298, CHD2, CLCN1, COL4A2, CUL7, CYFIP2, DOK7, FLNA, GNAL, GNAO1, GRIN2B, HCN1, HCN2, HCN4, HECW2, KIF1A, KIF2A, LHCGR, MYBPC3, MYH7, NBEA, PANK2, PKD1, PRKCG, SDHB, SPAST, TERT
